Paper: PMC6427001
Source: Rummagene, which extracts columns of genes from supplementary tables. Genes are given as human symbols even where the study used another organism, and not in the table's order.

Column: 41598_2019_41277_MOESM8_ESM.xlsx-Selected_proteomics_analysis-Gene_names
Caption: NF1, TP53, RB1 and IDH1 (Fig. 3b), was confirmed by proteomic analysis (Supplementary Data **S6**)  Dataset 6
Genes (18): TP53, FGFR1, CDK6, PIK3C2B, ATRX, CDKN2B, MET, EGFR, RB1, EPHA2, PIK3C2A, PDGFRA, CDKN2A, CDK4, PIK3R1, IDH1, PIK3R2, NF1
